Gene lists read by software from the paper's tables and supplementary files (Rummagene). Names were converted to human gene symbols, whatever the organism studied; row order is not kept.

Genes (49): C1QA, C1QB, C1QBP, C1QC, C1R, C1RL, C1S, C2, C3, C3AR1, C4A, C4B, C4BPA, C4BPB, C5, C6, C7, C8A, C8B, C8G, C9, CD46, CD55, CD59, CD93, CFB, CFD, CFH, CFHR1, CFHR2, CFHR3, CFHR4, CFHR5, CFI, CFP, CLU, CR1, CR2, FCN1, FCN2, FCN3, ITGAM, ITGAX, ITGB2, MASP1, MASP2, SERPING1, VSIG4, VTN
Column: DataSheet_1.xlsx-Complement_genes-gene
Caption: expression were detected in healthy retinal cells from the macula and peripheral retina ( **Data File S1**)  Click here for additional data file

Genes (20): C1QA, C1QB, C1QBP, C1R, C1RL, C1S, C3, C3AR1, CD46, CD55, CD59, CFD, CFH, CFI, CLU, ITGAX, ITGB2, SERPING1, VSIG4, VTN
Column: DataSheet_1.xlsx-Retina_NormalMac_NormalPer-Gene
Caption: expression were detected in healthy retinal cells from the macula and peripheral retina ( **Data File S1**)  Click here for additional data file

Genes (20): C1QA, C1QB, C1QBP, C1QC, C1R, C1RL, C1S, C2, C3, C3AR1, C5AR1, CD46, CD55, CD59, CFD, CFH, CFI, CLU, SERPING1, VSIG4
Column: DataSheet_1.xlsx-Choroid_NormalMac_NormalPer-Gene
Caption: expression were detected in healthy retinal cells from the macula and peripheral retina ( **Data File S1**)  Click here for additional data file

Genes (16): C1QA, C1QB, C1QBP, C1QC, C1RL, C1S, C3, C5AR1, C7, CD46, CD59, CFD, CFI, CLU, ITGB2, SERPING1
Column: DataSheet_1.xlsx-Retina_EarlyAMDMac_NormalMac-Gene
Caption: expression were detected in healthy retinal cells from the macula and peripheral retina ( **Data File S1**)  Click here for additional data file

Genes (29): C1QA, C1QB, C1QBP, C1QC, C1R, C1RL, C1S, C2, C3, C3AR1, C5AR1, C5AR2, C7, CD46, CD55, CD59, CFD, CFH, CFI, CFP, CLU, CR1, FCN1, FCN3, ITGAM, ITGAX, ITGB2, SERPING1, VSIG4
Column: DataSheet_1.xlsx-Choroid_EarlyAMDMac_NormalMac-Gene
Caption: expression were detected in healthy retinal cells from the macula and peripheral retina ( **Data File S1**)  Click here for additional data file

Genes (9): C1R, C1RL, C3, C7, CD46, CD59, CFH, CFI, SERPING1
Column: DataSheet_1.xlsx-Retina_EarlyAMDMac_EarlyAMDPer-Gene
Caption: expression were detected in healthy retinal cells from the macula and peripheral retina ( **Data File S1**)  Click here for additional data file

Genes (27): C1QA, C1QB, C1QBP, C1QC, C1R, C1RL, C1S, C2, C3, C5AR1, C7, CD46, CD55, CD59, CD93, CFD, CFH, CFP, CLU, CR1, FCN1, FCN3, ITGAM, ITGAX, ITGB2, SERPING1, VSIG4
Column: DataSheet_1.xlsx-Choroid_EarlyAMDMac_EarlyAMDPer-Gene
Caption: expression were detected in healthy retinal cells from the macula and peripheral retina ( **Data File S1**)  Click here for additional data file

Genes (51): C1QA, C1QB, C1QBP, C1QC, C1R, C1RL, C1S, C2, C3, C3AR1, C4A, C4B, C4BPA, C4BPB, C5, C5AR1, C5AR2, C6, C7, C8A, C8B, C8G, C9, CD46, CD55, CD59, CD93, CFB, CFD, CFH, CFHR1, CFHR2, CFHR3, CFHR4, CFHR5, CFI, CFP, CLU, CR1, CR2, FCN1, FCN2, FCN3, ITGAM, ITGAX, ITGB2, MASP1, MASP2, SERPING1, VSIG4, VTN
Column: DataSheet_2.xlsx-Complement_genes-Gene_Name
Caption: macular retina (MR), the majority of complement genes are up-regulated in late AMD ( **Data File S2**)  Click here for additional data file

Genes (14): C1QA, C1QB, C1QC, C1R, C1S, C3, C3AR1, C4B, C7, CD93, CFH, ITGAM, ITGB2, SERPING1
Column: DataSheet_2.xlsx-Retina_EarlyAMDMac_NormalMac-Gene
Caption: macular retina (MR), the majority of complement genes are up-regulated in late AMD ( **Data File S2**)  Click here for additional data file

Genes (30): C1QA, C1QB, C1QC, C1R, C1RL, C1S, C2, C3, C3AR1, C4B, C5, C5AR1, C5AR2, C6, C7, CD55, CD59, CD93, CFB, CFD, CFH, CFHR1, CFP, CR1L, FCN1, ITGAM, ITGAX, ITGB2, MASP1, SERPING1
Column: DataSheet_2.xlsx-Retina_GeoAMDMac_NormalMac-Gene
Caption: macular retina (MR), the majority of complement genes are up-regulated in late AMD ( **Data File S2**)  Click here for additional data file

Genes (10): C1QA, C1R, C1S, C4B, C7, CFD, CFH, CFHR1, CFI, MASP1
Column: DataSheet_2.xlsx-Retina_GeoAMDPer_NormalPer-Gene
Caption: macular retina (MR), the majority of complement genes are up-regulated in late AMD ( **Data File S2**)  Click here for additional data file

Genes (6): C6, CFD, CFP, FCN1, ITGAX, ITGB2
Column: DataSheet_2.xlsx-Choroid_EarlyAMDMac_NormalMac-Gene
Caption: macular retina (MR), the majority of complement genes are up-regulated in late AMD ( **Data File S2**)  Click here for additional data file

Genes (6): C3, CFD, CFI, CFP, ITGAX, SERPING1
Column: DataSheet_2.xlsx-Choroid_EarlyAMDPer_NormalPer-Gene
Caption: macular retina (MR), the majority of complement genes are up-regulated in late AMD ( **Data File S2**)  Click here for additional data file

Paper: PMC9240314
